Paper: PMC2627919
Gene lists read by software from the paper's tables and supplementary files (Rummagene). Names were converted to human gene symbols, whatever the organism studied; row order is not kept.

Column: pone.0004273.s003.doc-0-Symbol
Caption: sets (59 induced and 139 repressed) that are concordantly regulated at all time points (**Table S1**)  GeneChip probe sets regulated by PRDM5 expression in U2OS cells.(0.42 MB DOC)  Click here for additional data file
Genes (116): ABCA1, ADAMTS6, ADD2, ALOX5, ALPK2, ALPP, ANXA8, B3GNT5, CAV1, CCL20, CCL26, CD33, CDKN2B, CFAP300, CFAP58, CLIC2, CNTN3, CNTNAP2, COL5A1, COL6A3, CTAG1B, CTAG2, CXCL14, CXCL8, DEUP1, DHRS2, DKK1, DNAJC18, DNM3, DPP10, EDIL3, ENC1, EPHA4, ERBB3, ETV1, FBLN1, FOS, FOXF2, GABRB3, GAS1, GASK1B, GPC1, GPC5, GTSF1, GUCY1A2, H2AC18, H4C8, HBG2, HCLS1, HR, HSD17B3, IL1RAPL1, IL32, INSL4, IRS1, JAG1, KISS1, KLB, KLHL4, KLRK1, KRT17, LAMA1, LMCD1, MAF, MEGF10, MFAP5, MLPH, MYCT1, MYOZ2, NINJ1, NLRP2, OLAH, OSR2, PAX8, PGCKA1, PHLDA1, PPP1R1C, PRSS1, PRTFDC1, PTCH1, PTPN7, PTPRR, RBP1, RCAN2, RHOBTB3, RSPO3, SBSPON, SCG5, SERPINB7, SERPINE1, SERPINF1, SLAMF7, SLC26A6, SLC2A12, SLC44A5, SMOC2, SOX2, SPA17, SPANXA1, SPANXC, STC1, SULF2, SYTL1, TAFA5, TAGLN, TCEA2, TCEAL7, TCFL5, TFEC, THOC1, TLE1, TPM2, TRIB2, VSTM1, ZNF423, ZNF713
